Paper: PMC8416908 (part 5 of 10)
Source: Rummagene, which extracts columns of genes from supplementary tables. Genes are given as human symbols even where the study used another organism, and not in the table's order.

Column: Table_1.xlsx-DEG_CODEL-Unnamed_32
Caption: study, we select the top 10, 20, 30, 50, 100, and 150 DERs (see **Supplementary Table 1**)  Click here for additional data file
Genes (37): PPRC1, MELK, BICDL2, PGAP4, FRYL, CWC15, HYDIN, SAXO6, PHACTR3, FREM2, APOL4, ADIRF, MFSD6, DUSP26, GSTO1, ITCH, PROS1, C20orf96, HS3ST3B1, PLEKHS1, MAGEB16, CRYZL1, CNNM2, ZP1, COL24A1, ABCC1, MAOB, LRRC63, CSNK1G3, CYP3A43, FLI1, KRTCAP2, OR4K2, HTR3B, BTBD10, CROT, OR4A16

Column: Table_1.xlsx-DEG_CODEL-Unnamed_33
Caption: study, we select the top 10, 20, 30, 50, 100, and 150 DERs (see **Supplementary Table 1**)  Click here for additional data file
Genes (41): CYP3A43, MAGEB16, CCDC60, KRTCAP2, MINDY3, BCL10, CROT, PLEKHS1, RANBP9, CNNM2, CNIH1, LRRC63, HS3ST3B1, FAM194C, SACM1L, PA2G4, OR4A16, APOL4, ASB2, FRYL, TRMT6, OR4K2, COL24A1, CRYZL1, TRIM56, RNASE1, ANKRD7, HYDIN, DDX43, ARK2N, FREM2, SLC39A7, PPRC1, MAOB, ITCH, HMG20B, MFSD6, CSNK1G3, FLI1, SAXO6, CWC15

Column: Table_1.xlsx-DEG_CODEL-Unnamed_34
Caption: study, we select the top 10, 20, 30, 50, 100, and 150 DERs (see **Supplementary Table 1**)  Click here for additional data file
Genes (45): FLI1, PPRC1, ARK2N, HS3ST3B1, OPN1SW, COL24A1, HMG20B, KRTCAP2, HTR3B, SLC25A4, DEPP1, OR4K2, MELK, TRIM56, SAMTOR, MAGEB16, MFSD6, CROT, DHRS7, C20orf96, PRKCH, FREM2, OR4A16, APOL4, CSNK1G3, CYP3A43, HYDIN, TRMT6, TSSK2, PROS1, DDX43, ADIRF, ANKRD7, SLC39A7, PA2G4, PGAP4, PLEKHS1, FAT3, SAXO6, TRAM1L1, ITCH, CWC15, DEFB136, MAOB, CNNM2

Column: Table_1.xlsx-DEG_CODEL-Unnamed_35
Caption: study, we select the top 10, 20, 30, 50, 100, and 150 DERs (see **Supplementary Table 1**)  Click here for additional data file
Genes (41): CRYZL1, ZP1, OR4A16, NDUFS1, CNNM2, TSSK2, COL24A1, MFSD6, ANKRD7, PA2G4, ARK2N, SLC25A4, KRTCAP2, ITCH, LRRC63, C20orf96, CWC15, APOL4, FREM2, MELK, PPRC1, MAOB, CSNK1G3, CROT, CYP3A43, DUSP26, HS3ST3B1, DACT2, TRMT6, ABCC1, ADIRF, FLI1, OR4K2, CNIH1, PLEKHS1, ASB2, MAGEB16, MTUS1, RNASE1, HYDIN, PRKCH

Column: Table_1.xlsx-DEG_CODEL-Unnamed_36
Caption: study, we select the top 10, 20, 30, 50, 100, and 150 DERs (see **Supplementary Table 1**)  Click here for additional data file
Genes (49): CROT, ANKRD7, HYDIN, CYP3A43, TSSK2, ARK2N, ITCH, OR4A16, PLEKHS1, TRIM56, COL24A1, BCL10, APOL4, CNIH1, TRAM1L1, FRYL, LRRC63, DDX43, MAOB, MELK, SLC39A7, HPCAL4, KRTCAP2, FAM194C, PPRC1, ABCC1, HMG20B, CSNK1G3, UBE3B, FETUB, HMBS, PTGR1, MAGEB16, MFSD6, H4C12, PGAP4, FLI1, DHRS7, CNNM2, CWC15, PRKCH, FREM2, TRRAP, HTR3B, MTUS1, ZNF846, ZP1, CRYZL1, OR4K2

Column: Table_1.xlsx-DEG_CODEL-Unnamed_37
Caption: study, we select the top 10, 20, 30, 50, 100, and 150 DERs (see **Supplementary Table 1**)  Click here for additional data file
Genes (46): ZP1, APOL4, BCL10, MAGEB16, MAOB, TRIM56, CROT, UBN2, PLA2G12B, LRRC63, KRTCAP2, OPN1SW, CCDC60, HTR3B, MTUS1, FRYL, C20orf96, FREM2, CYP3A43, CSNK1G3, PPRC1, TRMT6, PGAP4, CWC15, ZC3H4, SLC39A7, TRIM4, HMG20B, HS3ST3B1, DDX43, FETUB, DHRS7, MELK, H4C12, HYDIN, MFSD6, LRSAM1, ANKRD7, COL24A1, ACOT13, SACM1L, PROS1, PRKCH, ITCH, PA2G4, CNNM2

Column: Table_1.xlsx-DEG_CODEL-Unnamed_38
Caption: study, we select the top 10, 20, 30, 50, 100, and 150 DERs (see **Supplementary Table 1**)  Click here for additional data file
Genes (44): ZP1, CWC15, RNASE1, SLC39A7, CRYZL1, KRTCAP2, HYDIN, DEFB136, TRIM4, FLI1, FAM194C, PRKCH, PGAP4, ARK2N, COL24A1, DDX43, SLC25A4, CSNK1G3, SAXO6, ANKRD7, PLEKHS1, CNNM2, TRMT6, APOL4, ABCC1, CROT, MFSD6, PPRC1, LRRC63, MAOB, PPP1R1C, IGBP1, PA2G4, ZC3H4, OR4A16, C20orf96, HS3ST3B1, HMG20B, SHISA4, TRIM56, SH2D6, NPAS2, ITCH, FREM2

Column: Table_1.xlsx-DEG_CODEL-Unnamed_39
Caption: study, we select the top 10, 20, 30, 50, 100, and 150 DERs (see **Supplementary Table 1**)  Click here for additional data file
Genes (43): APOL4, MAOB, HMG20B, CWC15, SLC39A7, DNAAF9, TRIM4, DHRS7, MFSD6, ARK2N, HS3ST3B1, BCL10, CUEDC2, SLC25A4, FLI1, KRTCAP2, DUSP26, TRRAP, RNASE1, PPRC1, LRRC63, FREM2, PGAP4, FAM194C, ZP1, CROT, DDX43, PRKCH, ITCH, OR4K2, PLXND1, TRMT6, MAGEB16, CSNK1G3, PLA2G12B, CYP3A43, CNNM2, ADIRF, PLEKHS1, CEP70, EFR3B, ANKRD7, TRIM56

Column: Table_1.xlsx-DEG_CODEL-Unnamed_40
Caption: study, we select the top 10, 20, 30, 50, 100, and 150 DERs (see **Supplementary Table 1**)  Click here for additional data file
Genes (49): SLC39A7, KRTCAP2, DACT2, DEFB136, SH2D6, MAOB, RANBP9, MELK, CRYZL1, PGAP4, CERT1, PPP1R1C, SAMTOR, CNNM2, TRMT6, TRIM56, PLA2G12B, C20orf96, FAM194C, BCL10, HTR3B, LRRC63, DHRS7, GSTO1, DNAAF9, CCDC60, PTGR1, HMG20B, CSNK1G3, FREM2, OR4K2, ZC3H4, PROS1, EFR3B, PITX1, PPRC1, ZP1, ITCH, TRAM1L1, CWC15, CROT, MAGEB16, MFSD6, PRKCH, ADIRF, COL24A1, APOL4, ARK2N, ASB2

Column: Table_1.xlsx-DEG_CODEL-Unnamed_41
Caption: study, we select the top 10, 20, 30, 50, 100, and 150 DERs (see **Supplementary Table 1**)  Click here for additional data file
Genes (47): KRTCAP2, MELK, TRIM4, FLI1, CROT, ARK2N, HYDIN, BCL10, SAT2, PLA2G12B, PGAP4, PROS1, ASB2, CSNK1G3, CNNM2, PLEKHS1, ANKRD7, LRRC63, MFSD6, PDSS1, CCDC60, SLC39A7, SACM1L, SH2D6, FREM2, DEFB136, MAOB, ITCH, TRIM56, FETUB, ZP1, SLC25A4, ADIRF, PA2G4, DDX43, RANBP9, APOL4, BTBD10, PRKCH, SAXO6, DUSP26, TRMT6, TRRAP, FAM194C, RFX6, PPRC1, C20orf96

Column: Table_1.xlsx-DEG_CODEL-Unnamed_42
Caption: study, we select the top 10, 20, 30, 50, 100, and 150 DERs (see **Supplementary Table 1**)  Click here for additional data file
Genes (48): LRRC63, FREM2, DUSP26, PRKCH, CROT, SLC25A4, CYP3A43, NPAS2, DNAAF9, DDX43, PPRC1, FAM194C, PPP1R1C, PLEKHS1, ITCH, HYDIN, RNASE1, CCDC60, FLI1, ANKRD7, CWC15, SLC39A7, HS3ST3B1, PGAP4, MPG, PROS1, ZC3H4, KRTCAP2, SAXO6, TRIM4, PITX1, MFSD6, CCNE1, MAOB, TRIM56, LRMDA, ZP1, LAMTOR3, CSNK1G3, FETUB, CNNM2, MELK, HTR3B, TRMT6, MAGEB16, TRAM1L1, HMG20B, ARK2N

Column: Table_1.xlsx-DEG_CODEL-Unnamed_43
Caption: study, we select the top 10, 20, 30, 50, 100, and 150 DERs (see **Supplementary Table 1**)  Click here for additional data file
Genes (50): CCDC60, LRRC63, CWC15, OR4K2, MS4A2, SLC25A4, MAOB, MFSD6, PPRC1, EFR3B, SRRM1, COL24A1, SAMTOR, FAT3, CRYZL1, ASB2, CSNK1G3, SLC39A7, MELK, RNASE1, MTUS1, KRTCAP2, PLXND1, TRMT6, DUSP26, FAM194C, PHACTR3, ZP1, PTGR1, FRYL, C20orf96, LAMTOR3, PLEKHS1, ITCH, PGAP4, MAGEB16, PRKCH, DDX43, DEFB136, ARK2N, FLI1, TSKS, CYP3A43, NPAS2, BCL10, TRIM56, RANBP9, CROT, DNAAF9, APOL4

Column: Table_1.xlsx-DEG_CODEL-Unnamed_44
Caption: study, we select the top 10, 20, 30, 50, 100, and 150 DERs (see **Supplementary Table 1**)  Click here for additional data file
Genes (49): CUEDC2, PPRC1, CCDC60, PROS1, MFSD6, BCL10, MTUS1, HMG20B, MELK, PRKCH, IGBP1, MAOB, NDUFS1, PLEKHS1, TRAM1L1, NPAS2, RFX6, CWC15, SLC25A4, ZP1, APOL4, PGAP4, ANKRD7, ASB2, SAXO6, MAGEB16, TRRAP, KRTCAP2, GPR34, LRRC63, CSNK1G3, SLC39A7, FETUB, FLI1, HTR3B, DUSP26, HMBS, FREM2, OR4N2, ZC3H4, COL24A1, SH2D6, CNNM2, TRMT6, FRYL, FAM194C, DDX43, LAMTOR3, SAMTOR

Column: Table_1.xlsx-DEG_CODEL-Unnamed_45
Caption: study, we select the top 10, 20, 30, 50, 100, and 150 DERs (see **Supplementary Table 1**)  Click here for additional data file
Genes (49): MAOB, MELK, UPP2, MAGEB16, MFSD6, TRIM56, PRKCH, DEFB136, HPCAL4, LAMTOR3, CYP3A43, SLC25A4, FREM2, HYDIN, ASB2, FRYL, PROS1, BCL10, ARK2N, ANKRD7, CWC15, TSKS, ZP1, PDSS1, ADIRF, SLC39A7, RNASE1, KRTCAP2, SAT2, PPRC1, PGAP4, FAT3, LRMDA, ZC3H4, CCDC60, SAMTOR, FLI1, PLEKHS1, LRRC63, APOL4, TRIM4, ITCH, FAM194C, CSNK1G3, TRMT6, DACT2, COL24A1, FETUB, CNNM2

Column: Table_1.xlsx-DEG_CODEL-Unnamed_46
Caption: study, we select the top 10, 20, 30, 50, 100, and 150 DERs (see **Supplementary Table 1**)  Click here for additional data file
Genes (48): FAT3, TRMT6, PLEKHS1, DDX43, ZP1, PITX1, CROT, MELK, ZNF805, CWC15, CERT1, DEPP1, ASB2, PROS1, CCDC60, ITCH, TENT5A, BCL10, PHACTR3, KRTCAP2, DEFB136, PPRC1, LRRC63, MTUS1, FREM2, PRKCH, ZC3H4, NPAS2, MAOB, HYDIN, CSNK1G3, APOL4, MFSD6, ANKRD7, FLI1, UPP2, SLC25A4, PPP1R1C, UBN2, ANXA11, ARK2N, MAGEB16, ABCC1, SLC39A7, DHRS7, SAT2, TRIM56, LRMDA

Column: Table_1.xlsx-DEG_CODEL-Unnamed_47
Caption: study, we select the top 10, 20, 30, 50, 100, and 150 DERs (see **Supplementary Table 1**)  Click here for additional data file
Genes (50): PA2G4, MELK, UBE3B, IGBP1, ARPC5, CNIH1, GPR34, PROS1, UPP2, MAGEB16, CNNM2, APOL4, SAMTOR, MAOB, FLI1, RNASE1, HMG20B, HOXD10, CERT1, ZP1, PPRC1, BTBD10, PLEKHS1, CSNK1G3, EVPLL, CUEDC2, FREM2, FAT3, CROT, CCDC60, ARK2N, PITX1, TRIM4, TRRAP, HTR3B, CWC15, ADIRF, BCL10, TRIM56, FAM194C, RANBP9, TRAM1L1, MPG, PLA2G12B, MTUS1, MFSD6, KRTCAP2, PGAP4, ASB2, SLC39A7

Column: Table_1.xlsx-DEG_CODEL-Unnamed_48
Caption: study, we select the top 10, 20, 30, 50, 100, and 150 DERs (see **Supplementary Table 1**)  Click here for additional data file
Genes (50): IGBP1, NPAS2, PPRC1, DHRS7, RANBP9, DACT2, TENT5A, SLC39A7, RNASE1, TRIM4, ASB2, NDUFS1, TRMT6, LRRC63, OR4K2, BCL10, ANXA11, DEPP1, FREM2, CCDC60, HS3ST3B1, DDX43, MELK, TRIM56, PDSS1, ALOX15, ARK2N, SAMTOR, PROS1, DUSP26, CWC15, FLI1, MAOB, TRRAP, MAGEB16, SLC25A4, APOL4, ZC3H4, MFSD6, DEFB136, HMG20B, LAMTOR3, PTGR1, PLA2G12B, RFX6, ITCH, KRTCAP2, ACOX2, ZP1, PLEKHS1

Column: Table_1.xlsx-DEG_CODEL-Unnamed_49
Caption: study, we select the top 10, 20, 30, 50, 100, and 150 DERs (see **Supplementary Table 1**)  Click here for additional data file
Genes (53): ZP1, DEFB136, PLEKHS1, FETUB, TRIM4, CCDC60, SH2D6, BCL10, ABHD17B, MFSD6, GPR34, PRKCH, MS4A2, ZNF846, FREM2, HS3ST3B1, EFR3B, CNIH1, STRIP2, CWC15, ASB2, FAM194C, SLC39A7, ITCH, MTUS1, PLA2G12B, DUSP26, FAT3, ZC3H4, IGBP1, HMG20B, ARK2N, HYDIN, PGAP4, TRRAP, H4C12, ANKRD7, FLI1, FABP4, CUEDC2, NPAS2, PDSS1, PROS1, KRTCAP2, LRRC63, DDX43, NDUFS1, RFX6, CRYZL1, MELK, RAB37, FRYL, UBE3B

Column: Table_1.xlsx-DEG_CODEL-Unnamed_50
Caption: study, we select the top 10, 20, 30, 50, 100, and 150 DERs (see **Supplementary Table 1**)  Click here for additional data file
Genes (48): LRRC63, CROT, PLA2G12B, FLI1, ZC3H4, OPN1SW, PHACTR3, INTS13, EFR3B, SLC25A4, TRRAP, ASB2, TUB, NDUFS1, TRMT6, PLEKHS1, PPRC1, DUSP26, BCL10, SHISA4, FREM2, TRAM1L1, APOL4, SAT2, CERT1, BTBD10, TBC1D2B, DEFB136, FETUB, ZP1, CCDC60, HYDIN, SLC39A7, MELK, MS4A2, PRKCH, DEPP1, ARK2N, KRTCAP2, FAM194C, TRIM4, PSMD2, PROS1, MFSD6, PPP1R1C, DDX43, PGAP4, ANKRD7

Column: Table_1.xlsx-DEG_CODEL-Unnamed_51
Caption: study, we select the top 10, 20, 30, 50, 100, and 150 DERs (see **Supplementary Table 1**)  Click here for additional data file
Genes (49): APOL4, ZP1, SAMTOR, PROS1, RANBP9, CWC15, CROT, FAM194C, CUEDC2, DEFB136, EFR3B, UBN2, PRKCH, ZC3H4, FRYL, PHACTR3, CERT1, TRIM4, LRRC63, MSLN, DDX43, ARK2N, SLC25A4, MAGEB16, TUB, C20orf96, ANKRD7, FLI1, ASB2, TCF4, KRTCAP2, IGBP1, TSKS, MAOB, HMBS, CEP70, DEPP1, CSNK1G3, ITCH, BCL10, MFSD6, TRMT6, TRRAP, PITX1, TRIM56, PLEKHS1, FETUB, MELK, FREM2

Column: Table_1.xlsx-DEG_CODEL-Unnamed_52
Caption: study, we select the top 10, 20, 30, 50, 100, and 150 DERs (see **Supplementary Table 1**)  Click here for additional data file
Genes (52): PPP1R1B, H4C12, LRRC63, UBE3B, PLA2G12B, CERT1, TRIM4, KRTCAP2, EFR3B, RNASE1, TRMT6, HMG20B, CROT, CCDC60, APOL4, MELK, PRKCH, CWC15, DLL4, ANKRD7, CNNM2, PLEKHS1, SAMTOR, TSG101, RAB37, ACOX2, HPCAL4, BICDL2, SLC39A7, OPN1SW, FETUB, PROS1, MAOB, SAT2, BCL10, SLC25A4, TRRAP, TBC1D2B, CYP3A43, HYDIN, ARK2N, PGAP4, IGBP1, CEP70, FAM194C, ARPC5, DDX43, FLI1, FREM2, DEFB136, ZC3H4, MSLN

Column: Table_1.xlsx-DEG_CODEL-Unnamed_53
Caption: study, we select the top 10, 20, 30, 50, 100, and 150 DERs (see **Supplementary Table 1**)  Click here for additional data file
Genes (54): PGAP4, GPR34, ZC3H4, BCL10, CROT, PPRC1, FLI1, BTBD10, SLC39A7, TRRAP, TBC1D2B, APOL4, HS3ST3B1, PLEKHS1, CYP3A43, TRMT6, FRYL, MAGEB16, C20orf96, DNAAF9, TRIM4, GAL3ST3, MS4A2, ARK2N, PPP1R1C, ZNF805, STAM2, PROS1, DEFB136, PHACTR3, TSKS, PITX1, MAOB, MTUS1, CCDC60, MELK, FREM2, DEPP1, DDX43, PLA2G12B, NPAS2, HOXD10, MFSD6, KRTCAP2, UBE3B, LRRC63, ASB2, CWC15, EFR3B, RNASE1, SAMTOR, CERT1, UBN2, HMG20B

Column: Table_1.xlsx-DEG_CODEL-Unnamed_54
Caption: study, we select the top 10, 20, 30, 50, 100, and 150 DERs (see **Supplementary Table 1**)  Click here for additional data file
Genes (55): FETUB, PPP1R1B, TRMT6, HYDIN, CNNM2, MTUS1, RANBP9, CERT1, RFX6, ARK2N, NPAS2, ZNF805, PLXND1, FREM2, BTBD10, DDX43, KRTCAP2, MAGEB16, CEP70, PSMD2, NDUFS1, PROS1, TSKS, DACT2, PGAP4, PLA2G12B, BCL10, DUSP26, LAMTOR3, DEFB136, APOL4, PRKCH, HMG20B, ZC3H4, FAM194C, CCNA2, PLEKHS1, TRAM1L1, FRYL, CAMKMT, CROT, TRRAP, CCDC60, SAT2, LRMDA, PHACTR3, UBE3B, SACM1L, RNASE1, LRRC63, SLC25A4, EVPLL, SLC39A7, ANKRD7, CRYZL1

Column: Table_1.xlsx-DEG_CODEL-Unnamed_55
Caption: study, we select the top 10, 20, 30, 50, 100, and 150 DERs (see **Supplementary Table 1**)  Click here for additional data file
Genes (54): SAXO6, ARPC5, HMG20B, SLC39A7, MELK, MFSD6, RNASE1, C20orf96, FRYL, MTUS1, STRIP2, FREM2, MS4A2, GPR34, ZNF805, CERT1, ACOX2, PROS1, ASB2, MPG, KRTCAP2, ZC3H4, ANXA11, MAGEB16, MAOB, TRMT6, BCL10, OR4K2, UBE3B, PRKCH, TRIM4, APOL4, PLEKHS1, LRMDA, TRRAP, TBC1D2B, PPP1R1C, LAMTOR3, FAM194C, RANBP9, DEFB136, SLC25A4, HMBS, DNAAF9, ARK2N, UPP2, PLA2G12B, PGAP4, BICDL2, LRRC63, PPOX, DDX43, SH2D6, DACT2

Column: Table_1.xlsx-DEG_CODEL-Unnamed_56
Caption: study, we select the top 10, 20, 30, 50, 100, and 150 DERs (see **Supplementary Table 1**)  Click here for additional data file
Genes (51): STX1A, MS4A2, HMG20B, PLA2G12B, BCL10, ARK2N, DEPP1, PDSS1, ACOX2, TRMT6, CUEDC2, DUSP26, PPRC1, UBE3B, PGAP4, ZP1, PROS1, CYP3A43, OPN1SW, CCDC60, SACM1L, FLI1, EVPLL, DEFB136, DDX43, FREM2, PLEKHS1, MFSD6, IGBP1, SAMTOR, CROT, PPP1R1C, ABHD17B, TBC1D2B, APOL4, MELK, CERT1, KRTCAP2, ZNF805, FRYL, NPAS2, SLC25A4, SLC39A7, TSKS, ASB2, EFR3B, FETUB, TRRAP, ANKRD7, PRKCH, LPL

Column: Table_1.xlsx-DEG_CODEL-Unnamed_57
Caption: study, we select the top 10, 20, 30, 50, 100, and 150 DERs (see **Supplementary Table 1**)  Click here for additional data file
Genes (52): PGAP4, PLEKHS1, CROT, CCDC60, TRRAP, IGBP1, GPR34, CERT1, NPAS2, RANBP9, BCL10, TRIM56, FRYL, ZP1, DDX43, PROS1, GFPT2, LRRC63, ANKRD7, ACOX2, PHACTR3, DEPP1, FAM25G, DEFB136, SLC39A7, SLC25A4, HMBS, PITX1, MTUS1, FETUB, ASB2, INTS13, SAMTOR, MFSD6, PLA2G12B, NRP2, RAB37, EFR3B, TCP11L1, CWC15, LAMTOR3, PDSS1, FAM194C, UBE3B, TRMT6, APOL4, HMG20B, CUEDC2, MS4A2, HS3ST3B1, LRMDA, ARK2N

Column: Table_1.xlsx-DEG_CODEL-Unnamed_58
Caption: study, we select the top 10, 20, 30, 50, 100, and 150 DERs (see **Supplementary Table 1**)  Click here for additional data file
Genes (53): CERT1, FRYL, CCNA2, TEX12, PROS1, BCL10, DNAAF9, LRRC63, ALOX15, FREM2, ASB2, ZC3H4, LAMTOR3, MS4A2, GPR34, FAM194C, ARPC5, KIN, SLC25A4, PRKCH, BTBD10, APOL4, CUEDC2, PLEKHS1, SLC39A7, PGAP4, PTGR1, PDSS1, ZP1, HPCAL4, MELK, ARK2N, HMBS, OR4N2, MAGEB16, CCDC60, HMG20B, IGBP1, DEFB136, MSLN, DDX43, DEPP1, TRMT6, CROT, STRIP2, SH2D6, PPP1R1C, MAOB, MFSD6, TSKS, HOXD10, KRTCAP2, PLA2G12B

Column: Table_1.xlsx-DEG_CODEL-Unnamed_59
Caption: study, we select the top 10, 20, 30, 50, 100, and 150 DERs (see **Supplementary Table 1**)  Click here for additional data file
Genes (53): SACM1L, OPN1SW, CERT1, LAMTOR3, RAB37, DEFB136, ARK2N, STAM2, MSLN, MFSD6, PROS1, DUSP26, PLEKHS1, VEGFC, SIGLEC9, APOL4, MAOB, HPCAL4, FREM2, SLC39A7, PPP1R1B, FLI1, TRMT6, LRMDA, CCDC60, MAGEB16, TSKS, PLA2G12B, EFR3B, PLEK, ANKRD7, PRKCH, PGAP4, ZP1, UPP2, CNNM2, DEPP1, ZC3H4, KRTCAP2, BCL10, FETUB, DNAAF9, UBE3B, RAMP3, HMG20B, SAXO6, MRPS18B, SLC25A4, RANBP9, GPR34, DACT2, CROT, FRYL

Column: Table_1.xlsx-DEG_CODEL-Unnamed_60
Caption: study, we select the top 10, 20, 30, 50, 100, and 150 DERs (see **Supplementary Table 1**)  Click here for additional data file
Genes (54): ADIRF, RAMP3, ZC3H4, ZP1, BCL10, PROS1, SACM1L, SLC39A7, FREM2, DEFB136, GAL3ST3, ZNF805, PSMD2, GDA, ABHD17B, BICDL2, TRIM4, SH2D6, DNAAF9, HS3ST3B1, C20orf96, CNIH1, CNNM2, ANKRD7, TRRAP, UBE3B, DDX43, RANBP9, PDSS1, CWC15, IGBP1, DUSP26, ANXA11, TRMT6, RNASE1, FRYL, EFR3B, CCDC60, ACOX2, ARK2N, LAMTOR3, NPAS2, SLC25A4, PHACTR3, MFSD6, SHISA4, HMG20B, ZNF846, OR4N2, FETUB, KRTCAP2, CERT1, MELK, PLA2G12B

Column: Table_1.xlsx-DEG_CODEL-Unnamed_61
Caption: study, we select the top 10, 20, 30, 50, 100, and 150 DERs (see **Supplementary Table 1**)  Click here for additional data file
Genes (51): MTUS1, PLEKHS1, RNASE1, ACOT13, CWC15, BTBD10, SIGLEC9, NDUFS1, UBE3B, TSG101, TBC1D2B, PGAP4, PLEK, MELK, ZNF846, SLC25A4, PRKCH, DNAAF9, CEP70, NKX6-2, SLC39A7, FAM194C, MFSD6, PROS1, DEFB136, IGBP1, PITX1, CRYZL1, SAT2, EFR3B, CERT1, PLA2G12B, TRIM56, ANKRD7, ACOX2, FETUB, MAGEB16, PPP1R1C, LRRC63, ARK2N, CCDC60, DEPP1, FLI1, PDE4C, RANBP9, LRMDA, HMG20B, NPAS2, CUEDC2, FRYL, BCL10

Column: Table_1.xlsx-DEG_CODEL-Unnamed_62
Caption: study, we select the top 10, 20, 30, 50, 100, and 150 DERs (see **Supplementary Table 1**)  Click here for additional data file
Genes (58): MSLN, MTUS1, SACM1L, MS4A2, KRTCAP2, FAM194C, RNASE1, FRYL, IGBP1, ACOT13, PROS1, ZP1, TRRAP, MELK, TRAPPC2, LAMTOR3, MAGEB16, CROT, POLN, CERT1, FREM2, ANKRD7, HERC5, NPAS2, CRYZL1, ARPC5, EFR3B, MAOB, PDE4C, STAM2, DEFB136, BTBD10, DDX43, PLEKHS1, TRAM1L1, PLA2G12B, PRKCH, CUEDC2, MRPS18B, ARK2N, TUB, ITCH, HMG20B, UBE3B, PGAP4, SHISA4, LRRC63, OPN1SW, PITX1, BCL10, PLEK, TENT5A, FETUB, STRIP2, NKX6-2, ADAM12, DEPP1, HMBS

Column: Table_1.xlsx-DEG_CODEL-Unnamed_63
Caption: study, we select the top 10, 20, 30, 50, 100, and 150 DERs (see **Supplementary Table 1**)  Click here for additional data file
Genes (57): C20orf96, STAM2, MAGEB16, DDX43, NDUFS1, FRYL, SLC25A4, SLC39A7, BTBD10, RANBP9, DACT2, TRRAP, SMAD7, SAT2, PRKCH, MFSD6, GPR34, OR4N2, FLI1, ACOX2, FABP4, RNASE1, CROT, TRAPPC2, ANKRD7, LRMDA, NPAS2, FREM2, TRIM4, PGAP4, MS4A2, STRIP2, TSG101, PROS1, TRMT6, PLA2G12B, EFR3B, ZNF805, EVPLL, DEPP1, KLHDC8A, CERT1, HMG20B, PSMD2, PLEKHS1, BICDL2, MAOB, PPOX, OPN1SW, MELK, KRT222, ARPC5, PHACTR3, PPP1R1C, FAM194C, BCL10, HYDIN

Column: Table_1.xlsx-DEG_CODEL-Unnamed_64
Caption: study, we select the top 10, 20, 30, 50, 100, and 150 DERs (see **Supplementary Table 1**)  Click here for additional data file
Genes (55): KRTCAP2, FRYL, DNAAF9, GPR34, FLI1, LRMDA, OPN1SW, LRRC63, LAMTOR3, SHISA4, MELK, FREM2, SLC39A7, DEFB136, SACM1L, RNASE1, MS4A2, TRRAP, TRIM56, PLEKHS1, HMG20B, DEPP1, PPRC1, RAB37, PITX1, PHACTR3, BTBD10, FAM194C, PTGR1, EFR3B, NPAS2, UBE3B, STAM2, ARK2N, ANKRD7, HPCAL4, CERT1, MTUS1, PPP1R1B, ASB2, TRMT6, PGAP4, ZP1, LMF2, ALOX15, RBP7, RANBP9, PLXND1, CWC15, BCL10, CUEDC2, PROS1, SLC25A4, PLA2G12B, TEC

Column: Table_1.xlsx-DEG_CODEL-Unnamed_65
Caption: study, we select the top 10, 20, 30, 50, 100, and 150 DERs (see **Supplementary Table 1**)  Click here for additional data file
Genes (63): SLC39A7, FAT3, SAT2, RAMP3, OPN1SW, PDE4A, CWC15, DNAAF9, DEFB136, ZP1, OR5AK2, ACOX2, PLXND1, APOL4, CCDC60, AP3S2, RANBP9, ZC3H4, TRIM4, UPP2, FRYL, MTUS1, TUB, FAM194C, ARK2N, CEP70, BICDL2, LAMTOR3, PPRC1, PGAP4, RFX6, BTBD10, UBE3B, KAZN, ZNF846, KRTCAP2, PLA2G12B, ASB2, HPCAL4, TRMT6, TRRAP, HMG20B, SLC25A4, CUEDC2, CACNA1C, MS4A2, EFR3B, DDX43, STRIP2, ZNF805, RNASE1, ANKRD7, IGBP1, BCL10, FETUB, CERT1, MELK, SAMTOR, TENT5A, PDE4C, DEPP1, NPAS2, MRPL10

Column: Table_1.xlsx-DEG_CODEL-Unnamed_66
Caption: study, we select the top 10, 20, 30, 50, 100, and 150 DERs (see **Supplementary Table 1**)  Click here for additional data file
Genes (60): SIGLEC9, TRAM1L1, CNIH1, STRIP2, CCDC60, HYDIN, ZNF846, MTUS1, PLEK, HMG20B, PLEKHS1, CCNE1, GPR34, FAT3, CWC15, ZC3H4, EFR3B, DNAAF9, CEP70, FREM2, PPP1R1C, SAMTOR, LAMTOR3, ZNF805, KRTCAP2, SLC39A7, PROS1, DACT2, MAOB, IGBP1, MSLN, MELK, TSKS, ASB2, HOXD10, ACOX2, RAB37, KLHDC8A, LRRC63, SH2D6, DEFB136, SLC25A4, UBE3B, PGAP4, PLA2G12B, OPN1SW, KIN, NDUFS1, MPG, MAGEB16, TRAPPC2, ANKRD7, PRKCH, MFSD6, MS4A2, RNASE1, SAT2, KNSTRN, CERT1, DEPP1

Column: Table_1.xlsx-DEG_CODEL-Unnamed_67
Caption: study, we select the top 10, 20, 30, 50, 100, and 150 DERs (see **Supplementary Table 1**)  Click here for additional data file
Genes (58): ZNF846, LAMTOR3, PPOX, PROS1, ANKRD7, HYDIN, PITX1, ZC3H4, INTS13, PGAP4, TUB, STRIP2, ADAM12, ARK2N, VEGFC, DEPP1, PLXND1, PDE4C, TSKS, FRYL, RNASE1, IGBP1, MELK, SLC39A7, PLA2G12B, APOL4, ACOX2, UBE3B, ERC2, MPG, LRMDA, MS4A2, CUEDC2, MAGEB16, SAMTOR, SAT2, ACOT13, CEP70, SLC25A4, KRTCAP2, DLL4, PLEKHS1, GPR34, ASPHD2, ASB2, MTUS1, TRAM1L1, CERT1, EFR3B, EVPLL, SHISA4, TRRAP, BCL10, FETUB, TRIM4, ZP1, DEFB136, MSLN

Column: Table_1.xlsx-DEG_CODEL-Unnamed_68
Caption: study, we select the top 10, 20, 30, 50, 100, and 150 DERs (see **Supplementary Table 1**)  Click here for additional data file
Genes (60): DNAAF9, HYDIN, MFSD6, TP53INP2, ZC3H4, NPAS2, IGBP1, MS4A2, CROT, HOXA3, ASB2, ZP1, PLEK, BTBD10, PITX1, KRT222, ALOX15, CERT1, KRTCAP2, CUEDC2, ANKRD7, FRYL, FETUB, RAB37, SAMTOR, MAGEB16, KIN, C20orf96, PDE4A, PLA2G12B, PGAP4, SACM1L, PDSS1, ACOX2, OPN1SW, SLC25A4, EFR3B, FAM194C, DEFB136, NKX6-2, HPCAL4, MELK, TRMT6, PROS1, LRRC63, HMG20B, NUDT5, LAMTOR3, IL17RD, DEPP1, STRIP2, DLL4, DDX43, PHACTR3, CAMKMT, SH2D6, UBE3B, BICDL2, APOL4, RNASE1

Column: Table_1.xlsx-DEG_CODEL-Unnamed_69
Caption: study, we select the top 10, 20, 30, 50, 100, and 150 DERs (see **Supplementary Table 1**)  Click here for additional data file
Genes (55): DNAAF9, TRAPPC2, PROS1, GPR34, CROT, CC2D2A, SACM1L, OPN1SW, MFSD6, DEFB136, FLI1, CAMKMT, UBE3B, ACOT13, PLA2G12B, SLC25A4, ANKRD7, PGAP4, ZNF805, MELK, DDX43, IGBP1, HPCAL4, SAMTOR, LPL, MS4A2, RNASE1, PITX1, ERC2, SLC39A7, TRMT6, ZP1, LAMTOR3, ASB2, HMBS, NPAS2, ARK2N, MTUS1, MSLN, CCDC60, CUEDC2, SHISA4, MAOB, OR5AK2, PRKCH, FETUB, CCNE1, ZC3H4, ZNF846, DEPP1, MAGEB16, DACT2, BTBD10, ACOX2, FRYL

Column: Table_1.xlsx-DEG_CODEL-Unnamed_70
Caption: study, we select the top 10, 20, 30, 50, 100, and 150 DERs (see **Supplementary Table 1**)  Click here for additional data file
Genes (68): TSKS, GAL3ST3, KLHDC8A, ASB2, IGBP1, FETUB, LRMDA, BTBD10, TRRAP, TENT5A, OPN1SW, C20orf96, MELK, GPR34, KIN, STAM2, NKX6-2, ZC3H4, UPP2, TRIM4, PLXND1, CAMKMT, CUEDC2, MFSD6, RNASE1, STRIP2, RANBP9, HPCAL4, KRTCAP2, CCDC60, ZNF846, TRMT6, CWC15, MSLN, SIGLEC9, EVPLL, PROS1, ZP1, ACOT13, FLI1, CNIH1, LAMTOR3, CROT, SLC25A4, PHACTR3, SLC39A7, ANXA11, ANKRD7, PITX1, BICDL2, ACOX2, NPAS2, PRKCH, FRYL, MTUS1, MPG, PGAP4, DEFB136, CEP70, CERT1, SACM1L, ZNF678, HMG20B, PLA2G12B, DDX43, PLEK, MS4A2, UBE3B

Column: Table_1.xlsx-DEG_CODEL-Unnamed_71
Caption: study, we select the top 10, 20, 30, 50, 100, and 150 DERs (see **Supplementary Table 1**)  Click here for additional data file
Genes (59): ARK2N, UBE3B, MELK, ANXA11, LRMDA, PLXND1, MSLN, TRMT6, ZC3H4, STX1A, DEFB136, RFX6, HPCAL4, LAMTOR3, ANKRD7, VEGFC, PROS1, PHACTR3, NHERF1, MFSD6, RANBP9, CUEDC2, SLC25A4, BCL10, ACOX2, TRIM4, PGAP4, SH2D6, RAB37, UPP2, PDSS1, MTUS1, CNIH1, IGBP1, DDX43, FRYL, MAGEB16, ASB2, MS4A2, ADAM12, PLA2G12B, SLC39A7, STAM2, TSKS, EFR3B, PRKCH, OPN1SW, HMG20B, OR4N2, ALOX15, FLI1, RNASE1, KRTCAP2, FETUB, TEC, GPR34, NPAS2, TFF3, SHISA4

Column: Table_1.xlsx-DEG_CODEL-Unnamed_72
Caption: study, we select the top 10, 20, 30, 50, 100, and 150 DERs (see **Supplementary Table 1**)  Click here for additional data file
Genes (59): HPCAL4, PROS1, CNIH1, ABHD17B, AP5S1, CROT, DUSP26, ZNF805, IL17RD, PTGR1, PPP1R1C, ZNF846, ASB2, FAT3, INTS13, CERT1, DEFB136, SLC39A7, LPL, HMG20B, FRYL, C20orf96, EVPLL, FREM2, BTBD10, CCDC149, SMAD7, APOL4, EFR3B, OR5AK2, ANKRD7, GPR34, FETUB, DACT2, DEPP1, NPAS2, BCL10, CUEDC2, OPN1SW, ARK2N, ZC3H4, PGAP4, PLEKHS1, CCDC60, PDSS1, FAM194C, DDX43, CEP70, TRRAP, PLA2G12B, LRMDA, TSKS, UBE3B, ATP2A3, IGBP1, MAGEB16, MS4A2, SAT2, SAMTOR

Column: Table_1.xlsx-DEG_CODEL-Unnamed_73
Caption: study, we select the top 10, 20, 30, 50, 100, and 150 DERs (see **Supplementary Table 1**)  Click here for additional data file
Genes (53): KRTCAP2, CERT1, CAMKMT, ACOX2, SLC39A7, LAMTOR3, TRIM4, FLI1, STAM2, EFR3B, UBE3B, HOXD10, PLA2G12B, KLHDC8A, CCDC60, FAM194C, DEFB136, SLC25A4, UBN2, ZNF846, OPN1SW, OR4K2, SACM1L, PDSS1, BTBD10, BSDC1, GAL3ST3, HMBS, PTGR1, HMG20B, ANKRD7, NUDT5, FREM2, FRYL, PLXND1, TSG101, TUB, PHACTR3, PGAP4, NPAS2, LRMDA, IGBP1, MELK, CUEDC2, ZC3H4, RNASE1, ARK2N, HERC5, OR4N2, PITX1, RAMP3, DUSP26, DACT2

Column: Table_1.xlsx-DEG_CODEL-Unnamed_74
Caption: study, we select the top 10, 20, 30, 50, 100, and 150 DERs (see **Supplementary Table 1**)  Click here for additional data file
Genes (64): MAGEB16, ACOX2, FREM2, PROS1, PGAP4, NDUFS1, ALPK2, ZC3H4, NKX6-2, BTBD10, COL24A1, OPN1SW, PPP1R1B, NPAS2, PRKCH, UPP2, C20orf96, TRIM4, LRRC63, MSLN, FRYL, DDX43, RAB37, CRYZL1, DEFB136, PHACTR3, TRAM1L1, MTUS1, IGBP1, TSKS, PITX1, HOMER2, ASB2, LRMDA, DEPP1, PLXND1, ANKRD7, TRRAP, STAM2, PLA2G12B, MS4A2, PLEKHS1, ZNF805, SLC39A7, EFR3B, DLL4, UBE3B, OR4N2, DUSP26, CCDC149, MTCH1, SACM1L, ABHD17B, TSG101, ARK2N, LAMTOR3, HMG20B, SLC25A4, TEX12, UBN2, STX1A, FETUB, OR5AK2, KRTCAP2

Column: Table_1.xlsx-DEG_CODEL-Unnamed_75
Caption: study, we select the top 10, 20, 30, 50, 100, and 150 DERs (see **Supplementary Table 1**)  Click here for additional data file
Genes (56): LAMTOR3, DDX43, CCDC60, DEFB136, UPP2, EFR3B, PITX1, DUSP26, IGBP1, STAM2, TRRAP, RNASE1, VEGFC, DEPP1, LRMDA, PLA2G12B, ZNF706, DLL4, C20orf96, SLC25A4, ZNF678, H4C12, PPP1R1C, PGAP4, NDUFS1, FREM2, EVPLL, TFF3, PDSS1, FAT3, SLC39A7, ACOX2, ZC3H4, UBE3B, CUEDC2, KNSTRN, CCNE1, OPN1SW, FAM194C, ZNF846, FRYL, MELK, MSLN, TCP11L1, ANKRD7, HMG20B, SH2D6, DNAAF9, TRIM4, HMBS, ASB2, PROS1, BTBD10, STRIP2, CERT1, TRIM3

Column: Table_1.xlsx-DEG_CODEL-Unnamed_76
Caption: study, we select the top 10, 20, 30, 50, 100, and 150 DERs (see **Supplementary Table 1**)  Click here for additional data file
Genes (57): EFR3B, KRTCAP2, AP3S2, CRYZL1, DEFB136, IGBP1, MELK, SACM1L, FAT3, STAM2, NPAS2, HOXD10, SMAD7, TRRAP, PLA2G12B, ANKRD7, VEGFC, ACOX2, PPP1R1C, ASB2, PITX1, FREM2, FETUB, BCL10, MSLN, UBE3B, PLXND1, NKX6-2, SLC39A9, MS4A2, LAMTOR3, ZNF846, SAMTOR, APOL4, GPR34, LRMDA, DDX43, SLC25A4, SLC39A7, OR4N2, NDUFS1, ARK2N, MAGEB16, FRYL, RPL26L1, DEPP1, TUB, PHACTR3, DNAAF9, TBC1D2B, TRAM1L1, BTBD10, PROS1, TRIM4, PSMD2, KLHDC8A, RNASE1

Column: Table_1.xlsx-DEG_CODEL-Unnamed_77
Caption: study, we select the top 10, 20, 30, 50, 100, and 150 DERs (see **Supplementary Table 1**)  Click here for additional data file
Genes (59): TRMT6, ARK2N, MFSD6, PDSS1, CEP70, TRAPPC2, STAM2, MTUS1, PLEK, NHERF1, VEGFC, ITCH, FRYL, TSG101, PTGR1, OPN1SW, MPG, CERT1, DEFB136, GAL3ST3, KRTCAP2, TRAM1L1, IGBP1, CCDC60, STRIP2, ASB2, CUEDC2, LPL, HMBS, EFR3B, PLXND1, TRIM4, ABHD17B, NDUFS1, ACOX2, FLI1, C20orf96, FAM194C, SLC25A4, RFX6, BTBD10, UPP2, EVPLL, NPAS2, PITX1, KRT222, TFF3, SLC39A7, PGAP4, RANBP9, DACT2, RAB37, CCDC149, BCL10, NKX6-2, CDH19, BICDL2, SMAD7, PSMD2

Column: Table_1.xlsx-DEG_CODEL-Unnamed_78
Caption: study, we select the top 10, 20, 30, 50, 100, and 150 DERs (see **Supplementary Table 1**)  Click here for additional data file
Genes (59): CERT1, TRAM1L1, MS4A2, HERC5, ARK2N, KLHDC8A, DEPP1, CCDC149, HMG20B, PDSS1, ADAM12, SHISA4, NPAS3, RANBP9, ALOX15, CCDC60, ZNF846, EFR3B, CUEDC2, DUSP26, MRPS18B, IGBP1, PLEKHS1, OPN1SW, TRIM4, PHACTR3, NHERF1, SLC6A3, TENT5A, UBE3B, RNASE1, RAMP3, FRYL, ACOX2, GPR34, EVPLL, BICDL2, LAMTOR3, SMAD7, ASB2, PROS1, DEFB136, AP3S2, FETUB, TSLIG3A, HYDIN, MTUS1, DACT2, OR4N2, PLXND1, SLC39A7, PLA2G12B, KRT222, NDUFS1, C20orf96, TBC1D2B, MELK, PITX1, ZC3H4
